Paper: PMC13803095
Source: Rummagene, which extracts columns of genes from supplementary tables. Genes are given as human symbols even where the study used another organism, and not in the table's order.

Column: v1.xml-Table_2-Target
Genes (6): SIRT1, CPT1A, KEAP1, PRMT6, PTK2, FASN
